Paper: PMC4981843
Gene lists read by software from the paper's tables and supplementary files (Rummagene). Names were converted to human gene symbols, whatever the organism studied; row order is not kept.

Column: srep31584-s4.csv--Unnamed_1
Caption: Supplementary Table 4
Genes (56): DYNLT5, ARHGAP11A, LOX, RALGAPA1, HAUS6, TIMP2, GABRE, H2AC12, HSD11B1L, FBXO24, PSG3, TIMP3, BCL9, TMC1, CALHM5, GNB4, NAB1, KCNN3, DICER1, C11orf68, MAPK8, AVP, PLSCR2, CEL, REEP6, HNRNPUL2, TNFRSF25, MC1R, PLEKHO2, GAD1, SANBR, THNSL2, RCAN2, CFAP20DC, AVPR1A, HDGFL3, SLC8A1, HOMER1, PROS1, SMCHD1, NCAPH, CCL1, AKAP1, DHX32, ZDHHC2, CDC14B, SH3TC2, REEP3, DOK7, SPRY2, LRRC45, IL6ST, GATA2, LRMDA, ZNF106, ANKRD6
